Paper: PMC11185754 (part 1 of 5)
Gene lists read by software from the paper's tables and supplementary files (Rummagene). Names were converted to human gene symbols, whatever the organism studied; row order is not kept.

Column: media-1.xlsx-2_Huh7_Batch_Basal-GeneID; media-1.xlsx-3_Huh_Batch_Arachidonate-GeneID; media-1.xlsx-5_Huh7_Batch_Oleate-GeneID; media-1.xlsx-10_Huh7_Batch_Tunicamycin-GeneID; media-1.xlsx-11_Huh7_Batch_Lipopolysacchari-GeneID; and 1 more
Genes (814): AAAS, AARS1, AASDHPPT, ABCB7, ABCF1, ABHD4, ABHD5, ACAA1, ACAA2, ACACB, ACAD10, ACAD11, ACAD8, ACAD9, ACADL, ACADM, ACADS, ACADSB, ACADVL, ACAT1, ACAT2, ACHE, ACLY, ACOT1, ACOT11, ACOT12, ACOT13, ACOT2, ACOT4, ACOT6, ACOT7, ACOT8, ACOT9, ACOX1, ACOX2, ACOX3, ACOXL, ACSBG1, ACSBG2, ACSF2, ACSF3, ACSL1, ACSL3, ACSL4, ACSL5, ACSL6, ACSM1, ACSM2A, ACSM2B, ACSM3, ACSM4, ACSM5, ACSS1, ACSS2, ACSS3, ACTG1, ACTR1A, ADIG, AGK, AGPAT1, AGPAT2, AGPAT3, AGPAT4, AGPAT5, AHCY, AIFM2, AKAP1, ALDH3B2, ALDOA, ALG10, ALOX15, ANXA11, ANXA2, ANXA2R, ANXA7, AP3M2, APOA1, APOA2, APOA4, APOA5, APOB, APOBR, APOC1, APOC2, APOC3, APOC4, APOE, APOF, APOH, APOL1, APOM, APOO, APOOL, AQP7, ARF1, ARF4, ARF5, ARFGAP1, ARFGEF2, ARIH2, ARL1, ARL8A, ARMC5, ARMH1, ARPC3, ATG2A, ATG2B, ATP5F1B, ATP6V0C, ATP6V1B2, ATP6V1F, AUP1, AURKB, BAG2, BAG5, BAX, BCAN, BCAP31, BCAS4, BEND3, BRD2, BRD4, BRIX1, BSCL2, BUB1B, C11orf96, C18orf21, C18orf32, CACFD1, CALM1, CAPZA3, CASP14, CASQ1, CAV1, CAV2, CCDC32, CCT3, CCT4, CDAN1, CDC42, CDC73, CDK14, CDK5RAP3, CDK7, CDS1, CEBPA, CEL, CEP97, CETP, CFL1, CHEK1, CHKA, CHKB, CHP1, CHPT1, CIDEA, CIDEB, CIDEC, CKAP4, CLCC1, CLCF1, CLDN11, CLPTM1L, CMTR1, COASY, COPA, COPS3, COPS5, COX5A, COX6A1, COX7C, CPSF1, CPT1A, CPT1B, CPT1C, CRACR2A, CSNK1A1, CSTB, CTDNEP1, CTDP1, CTDSPL2, CTNNBL1, CYB5R3, CYCS, DAD1, DAGLA, DAGLB, DBNDD2, DCAF1, DCTN6, DDB1, DDX39B, DDX49, DDX60L, DECR1, DECR2, DEFB131A, DGAT1, DGAT2, DGKA, DGKB, DGKD, DGKE, DGKG, DGKH, DGKI, DGKQ, DGKZ, DHCR7, DHDDS, DHPS, DHRS1, DHRS3, DMAC1, DNAJC22, DNAJC9, DRD4, DSP, DUSP7, DYNLT5, EBLN1, ECH1, ECHDC1, ECHDC2, ECHDC3, ECHS1, ECI1, ECI2, EEF1A1, EFL1, EHD1, EHHADH, EIF2B1, EIF6, ELMOD2, ELOB, ELOVL1, ELOVL2, ELOVL3, ELOVL4, ELOVL5, ELOVL6, ELOVL7, ELP1, ELP3, EMC3, ENTR1, EP300, EPHX4, ETFA, ETFB, ETFDH, EXOC3, FABP1, FABP12, FABP2, FABP3, FABP4, FABP6, FABP7, FABP9, FADS1, FADS2, FADS3, FADS6, FAF2, FAM114A1, FAM177A1, FAR1, FAR2, FARS2, FARSA, FASN, FDFT1, FDPS, FDX1, FFAR1, FIG4, FITM1, FITM2, FMO4, FNTB, FOXO1, FOXRED2, G0S2, GAPDH, GATD3, GDF9, GDPD1, GGA3, GIMAP7, GJB2, GK, GK2, GK5, GNL3L, GPAT2, GPAT3, GPAT4, GPN2, GPR22, GPSM2, GSPT1, GTF2F2, GTPBP6, H1-10, H2BC4, H4C16, HACD2, HADH, HARS2, HAUS4, HAUS8, HBG2, HIGD1C, HILPDA, HLCS, HMGCR, HMGCS1, HMGCS2, HSD17B11, HSD17B12, HSD17B13, HSD17B4, HSD17B7, HSD3B7, HSDL1, HSP90AB1, HSPA4L, HSPA8, HTATIP2, IFTAP, IL12RB2, IL32, ING2, INSIG2, INTS4, INTS6, INTS6L, INTS8, INTS9, IRAK1, JOSD2, JSRP1, JUP, KAT5, KATNA1, KATNAL2, KDELR1, KDM2A, KIAA1328, KIF16B, KLHL25, KMT2D, KRT3, KRTAP13-3, LAS1L, LASP1, LCAT, LDAF1, LDAH, LDHA, LDLR, LIG3, LIPA, LIPC, LIPE, LIPF, LIPG, LIPH, LIPI, LIPJ, LIPK, LIPM, LIPN, LMLN, LORICRIN, LPCAT1, LPCAT2, LPCAT3, LPCAT4, LPIN1, LPIN2, LPIN3, LPL, LRRC28, LSM12, LSR, LSS, LYZ, MAD2L1, MAGEA4, MAIP1, MAK16, MAP1B, MAPK1IP1L, MAPKAP1, MARCHF6, MARS2, MASTL, MAT2A, MATN1, MBOAT1, MBOAT2, MBOAT4, MBOAT7, MBTPS1, MBTPS2, MCAT, MECR, MED1, MED17, METTL17, METTL21A, METTL9, MFAP1, MFN2, MGLL, MICAL2, MIEF1, MIX23, MLX, MLXIP, MLYCD, MMUT, MOB4, MOGAT1, MOGAT2, MOGAT3, MPC1, MPC2, MRPL39, MRPL58, MRPS11, MSL1, MT1A, MTERF1, MTNAP1, MTPAP, MTRFR, MTTP, MVD, MVK, MYH1, MYL12A, NAA40, NAPA, NBAS, NBPF3, NCBP1, NCEH1, NCKAP1, NDE1, NDN, NDUFAF7, NDUFB10, NDUFB6, NDUFC2, NFATC2IP, NHP2, NLE1, NOP58, NPC1, NPC1L1, NPC2, NPIPA8, NPIPA9, NRAS, NSDHL, NSUN4, NUP153, NUP155, NUP88, NUS1, OARD1, OLAH, OPA1, OSBP2, OSBPL5, OXA1L, OXSM, PARD6B, PC, PCCA, PCCB, PCTP, PCYT1A, PCYT1B, PCYT2, PDSS2, PECR, PEX13, PITPNB, PKMYT1, PLA1A, PLA2G10, PLA2G12A, PLA2G12B, PLA2G15, PLA2G1B, PLA2G2A, PLA2G2C, PLA2G2D, PLA2G2E, PLA2G2F, PLA2G3, PLA2G4A, PLA2G4B, PLA2G4C, PLA2G4D, PLA2G4E, PLA2G4F, PLA2G5, PLA2G6, PLA2G7, PLAAT3, PLB1, PLCB1, PLCB2, PLCB3, PLCB4, PLCD1, PLCD3, PLCD4, PLCE1, PLCG1, PLCG2, PLCH1, PLCH2, PLCL1, PLCL2, PLCXD1, PLCXD2, PLCXD3, PLCZ1, PLD1, PLD2, PLD3, PLD4, PLD5, PLD6, PLIN1, PLIN2, PLIN3, PLIN4, PLIN5, PLK4, PLTP, PNLIPRP1, PNLIPRP3, PNO1, PNPLA1, PNPLA2, PNPLA3, PNPLA5, PNPLA7, PNPLA8, POLE2, POLG2, POLR1A, POLR1B, POLR1G, POLR2F, POLR2L, POLR3C, POP4, PPARA, PPARD, PPARG, PPIL2, PPP6C, PPWD1, PRDM10, PRDX1, PRKDC, PRPF19, PRR11, PSMA5, PSMA7, PSMB4, PSMB5, PSMC6, PSMD12, PSMD4, PSMD6, PTGFRN, PTPA, PTPN23, PWP2, RAB10, RAB11A, RAB11B, RAB12, RAB13, RAB14, RAB15, RAB18, RAB1A, RAB1B, RAB21, RAB27A, RAB2A, RAB2B, RAB32, RAB33B, RAB34, RAB39A, RAB3B, RAB3D, RAB3GAP1, RAB3GAP2, RAB43, RAB5A, RAB5B, RAB5C, RAB6A, RAB7A, RAB8A, RAB8B, RABL3, RAD23B, RALA, RAP1B, RAP1GAP2, RAP2C, RASGRP3, RBBP6, RBM39, RBP1, RCC1, RDH10, RDH11, REPIN1, RHOA, RHOG, RICTOR, RNF222, RPA2, RPL11, RPL15, RPL17, RPL18, RPL18A, RPL23A, RPL3, RPL31, RPL35, RPL35A, RPL37, RPL6, RPL8, RPL9, RPLP0, RPLP1, RPLP2, RPS13, RPS14, RPS25, RPS9, RPTOR, RSAD2, RSL24D1, RTCB, SARS1, SC5D, SCAP, SCCPDH, SCD, SCD5, SCP2, SDR16C5, SEC13, SEC22A, SELENOK, SET, SETD1A, SEZ6L2, SFN, SFPQ, SGF29, SH3BGRL3, SHROOM1, SIGMAR1, SLC22A5, SLC25A5, SLC27A1, SLC27A2, SLC27A3, SLC27A4, SLC27A5, SLC27A6, SLC35B1, SLC38A11, SLC4A8, SLCO2A1, SLX4IP, SMU1, SNAP23, SNAP29, SNU13, SNX14, SOAT1, SOAT2, SOCS2, SOX9, SPAG7, SPART, SPAST, SPC24, SPNS1, SPOUT1, SPP2, SPRR3, SQLE, SQSTM1, SRI, SRP72, SRSF7, SSB, STAP1, STAR, STARD10, STARD13, STARD3, STARD4, STARD5, STARD6, STARD7, STARD8, STARD9, STK38L, STX1A, SUPT20H, SVOP, SYPL1, TACC1, TADA1, TAF1, TAF2, TAGLN2, TBC1D5, TCP10L, TECR, TECRL, THOC6, TIMM8B, TM7SF2, TMED9, TMEM263, TMEM39A, TMT1A, TMT1B, TMTC2, TNXB, TOMM7, TOPBP1, TPCN1, TPCN2, TPPP3, TPT1, TPX2, TRAF3IP3, TRAPPC3, TRAPPC8, TRIM21, TRIP12, TSNARE1, TSPAN1, TTF1, TUBA1B, TUBA1C, TUBB, TUBB4B, TXN, U2AF1, UBA1, UBA52, UBE2D1, UBE2G2, UBE2J2, UBXN4, UGT1A1, UQCC3, UQCRQ, USP33, USP8, UTP15, UXT, VANGL2, VARS1, VAT1L, VCP, VIM, VPS11, VPS13C, VPS25, VWA2, WAPL, WASHC3, WBP11, WDR43, WDR74, WDR75, WDR82, WIPI2, XBP1, YKT6, YWHAQ, YWHAZ, ZC3HAV1L, ZFYVE1, ZMYND19, ZNG1C, ZW10

Column: media-1.xlsx-2_Huh7_Batch_Basal-Symbol; media-1.xlsx-3_Huh_Batch_Arachidonate-Symbol; media-1.xlsx-5_Huh7_Batch_Oleate-Symbol; media-1.xlsx-10_Huh7_Batch_Tunicamycin-Symbol; media-1.xlsx-11_Huh7_Batch_Lipopolysacchari-Symbol; and 1 more
Genes (806): AAAS, AARS1, AASDHPPT, ABCB7, ABCF1, ABHD4, ABHD5, ACAA1, ACAA2, ACACA, ACACB, ACAD10, ACAD11, ACAD8, ACAD9, ACADL, ACADM, ACADS, ACADSB, ACADVL, ACAT1, ACAT2, ACHE, ACLY, ACOT1, ACOT11, ACOT12, ACOT13, ACOT2, ACOT4, ACOT6, ACOT7, ACOT8, ACOT9, ACOX1, ACOX2, ACOX3, ACOXL, ACSBG1, ACSBG2, ACSF2, ACSF3, ACSL1, ACSL3, ACSL4, ACSL5, ACSL6, ACSM1, ACSM2A, ACSM2B, ACSM3, ACSM4, ACSM5, ACSS1, ACSS2, ACSS3, ACTG1, ACTR1A, ADIG, AGK, AGPAT1, AGPAT2, AGPAT3, AGPAT4, AGPAT5, AHCY, AIFM2, AKAP1, ALDH3B2, ALDOA, ALG10, ALG9, ALOX15, ANXA11, ANXA2, ANXA2R, ANXA7, AP3M2, APOA1, APOA2, APOA4, APOA5, APOB, APOBR, APOC1, APOC2, APOC3, APOC4, APOE, APOF, APOH, APOL1, APOM, APOO, APOOL, AQP7, ARF1, ARF4, ARF5, ARFGAP1, ARFGEF2, ARIH2, ARL1, ARL8A, ARMC5, ARPC3, ATG2A, ATG2B, ATP5F1B, ATP6V0C, ATP6V1B2, ATP6V1F, AUP1, AURKB, BAG2, BAG5, BAX, BCAN, BCAP31, BCAS4, BEND3, BRD2, BRD4, BRIX1, BSCL2, BUB1B, CACFD1, CALM1, CAPZA3, CASP14, CASQ1, CAV1, CAV2, CCNQ, CCT3, CCT4, CDAN1, CDC42, CDC73, CDK14, CDK5RAP3, CDK7, CDS1, CEBPA, CEL, CEP97, CETP, CFL1, CHEK1, CHKA, CHKB, CHP1, CHPT1, CIDEA, CIDEB, CIDEC, CKAP4, CLCC1, CLCF1, CLDN11, CLPTM1L, CMTR1, COASY, COPA, COPS3, COPS5, COX5A, COX6A1, COX7C, CPSF1, CPT1A, CPT1B, CPT1C, CRACR2A, CSNK1A1, CSTB, CTDNEP1, CTDP1, CTDSPL2, CTNNBL1, CYB5R3, CYCS, DAD1, DAGLA, DAGLB, DBNDD2, DCAF1, DCTN6, DDB1, DDX39B, DDX49, DDX60L, DECR1, DECR2, DEFB131A, DGAT1, DGAT2, DGKA, DGKB, DGKD, DGKE, DGKG, DGKH, DGKI, DGKQ, DGKZ, DHCR7, DHDDS, DHPS, DHRS1, DHRS3, DMAC1, DNAJC22, DNAJC9, DRD4, DSP, DUSP7, DYNLT5, EBLN1, ECH1, ECHDC1, ECHDC2, ECHDC3, ECHS1, ECI1, ECI2, EEF1A1, EHD1, EHHADH, EIF2B1, EIF6, ELMOD2, ELOB, ELOVL1, ELOVL2, ELOVL3, ELOVL4, ELOVL5, ELOVL6, ELOVL7, ELP1, ELP3, EMC3, ENTR1, EP300, EPHX4, ETFA, ETFB, ETFDH, EXOC3, FABP1, FABP12, FABP2, FABP3, FABP4, FABP6, FABP7, FABP9, FADS1, FADS2, FADS3, FADS6, FAF2, FAM114A1, FAM177A1, FAR1, FAR2, FARS2, FARSA, FASN, FDFT1, FDPS, FDX1, FFAR1, FIG4, FITM1, FITM2, FMO4, FNTB, FOXO1, FOXRED2, G0S2, GAPDH, GDF9, GDPD1, GGA3, GIMAP7, GJB2, GK, GK2, GK5, GNL3L, GPAT2, GPAT4, GPIHBP1, GPN2, GPR22, GPSM2, GSPT1, GTF2F2, GTPBP6, H1-10, H2AC14, H4C16, HACD2, HADH, HARS2, HAUS4, HAUS8, HBG2, HIGD1C, HILPDA, HLCS, HMGCR, HMGCS1, HMGCS2, HSD17B11, HSD17B12, HSD17B13, HSD17B4, HSD17B7, HSD3B7, HSDL1, HSP90AB1, HSPA4L, HSPA8, HTATIP2, IL12RB2, IL32, ING2, INSIG2, INTS4, INTS6, INTS6L, INTS8, INTS9, IRAK1, JOSD2, JSRP1, JUP, KAT5, KATNA1, KATNAL2, KBTBD4, KDELR1, KDM2A, KIAA1328, KIF16B, KLHL25, KMT2D, KRT3, KRTAP13-3, LAS1L, LASP1, LCAT, LDAF1, LDHA, LDLR, LIG3, LIPA, LIPC, LIPE, LIPF, LIPG, LIPH, LIPI, LIPJ, LIPK, LIPM, LIPN, LMLN, LPCAT1, LPCAT2, LPCAT3, LPCAT4, LPIN1, LPIN2, LPIN3, LPL, LRRC28, LSM12, LSR, LSS, LYZ, MAD2L1, MAGEA4, MAK16, MAP1B, MAPK1IP1L, MAPKAP1, MARS2, MASTL, MAT2A, MATN1, MBOAT1, MBOAT2, MBOAT4, MBOAT7, MBTPS1, MBTPS2, MCAT, MECR, MED1, MED17, METTL17, METTL21A, METTL9, MFAP1, MFN2, MGLL, MICAL2, MIEF1, MIX23, MLX, MLXIP, MLYCD, MMUT, MOB4, MOGAT1, MOGAT2, MOGAT3, MPC1, MPC2, MRPL39, MRPL58, MRPS11, MSL1, MT1A, MTERF1, MTPAP, MTTP, MVD, MVK, MYH1, MYL12A, NAA40, NAPA, NBAS, NBPF3, NCBP1, NCEH1, NCKAP1, NDE1, NDN, NDUFAF7, NDUFB10, NDUFB6, NDUFC2, NFATC2IP, NHP2, NLE1, NOP58, NPC1, NPC1L1, NPC2, NPIPA7, NPIPA8, NPIPB3, NRAS, NSDHL, NSUN4, NUP153, NUP155, NUP88, NUS1, OARD1, OLAH, OPA1, OR13C2, OR51F1, OSBP2, OSBPL5, OXA1L, OXSM, PARD6B, PC, PCCA, PCCB, PCTP, PCYT1A, PCYT1B, PCYT2, PDSS2, PECR, PEX13, PITPNB, PKMYT1, PLA1A, PLA2G10, PLA2G12A, PLA2G12B, PLA2G15, PLA2G1B, PLA2G2A, PLA2G2C, PLA2G2D, PLA2G2E, PLA2G2F, PLA2G3, PLA2G4A, PLA2G4B, PLA2G4C, PLA2G4D, PLA2G4E, PLA2G4F, PLA2G5, PLA2G6, PLA2G7, PLAAT3, PLB1, PLCB1, PLCB2, PLCB3, PLCB4, PLCD1, PLCD3, PLCD4, PLCE1, PLCG1, PLCG2, PLCH1, PLCH2, PLCL1, PLCL2, PLCXD1, PLCXD2, PLCXD3, PLCZ1, PLD1, PLD2, PLD3, PLD4, PLD5, PLD6, PLIN1, PLIN2, PLIN3, PLIN4, PLIN5, PLK4, PLTP, PNLIPRP1, PNLIPRP2, PNLIPRP3, PNO1, PNPLA1, PNPLA2, PNPLA3, PNPLA5, PNPLA7, PNPLA8, POLE2, POLG2, POLR1A, POLR1B, POLR1G, POLR2F, POLR2L, POLR3C, POP4, PPARA, PPARD, PPARG, PPIL2, PPP6C, PPWD1, PRDM10, PRDX1, PRKDC, PRPF19, PRR11, PSMA1, PSMA5, PSMA7, PSMB3, PSMB4, PSMB5, PSMC6, PSMD12, PSMD4, PSMD6, PTGFRN, PTPA, PTPN23, PWP2, RAB10, RAB11A, RAB11B, RAB12, RAB13, RAB14, RAB15, RAB18, RAB1A, RAB1B, RAB21, RAB27A, RAB2A, RAB2B, RAB32, RAB33B, RAB34, RAB39A, RAB3B, RAB3D, RAB3GAP1, RAB3GAP2, RAB43, RAB5A, RAB5B, RAB5C, RAB6A, RAB7A, RAB8A, RAB8B, RABL3, RAD23B, RALA, RAP1B, RAP1GAP2, RAP2C, RASGRP3, RBBP6, RBM39, RBP1, RCC1, RDH10, RDH11, REPIN1, RHOA, RHOG, RICTOR, RNF222, RPA2, RPL11, RPL15, RPL17, RPL18, RPL18A, RPL23A, RPL3, RPL31, RPL35, RPL35A, RPL37, RPL6, RPL8, RPL9, RPLP0, RPLP1, RPLP2, RPS13, RPS14, RPS25, RPS9, RPTOR, RSAD2, RSL24D1, RTCB, SC5D, SCAP, SCCPDH, SCD, SCD5, SCP2, SDR16C5, SEC13, SEC22A, SELENOK, SET, SETD1A, SEZ6L2, SFN, SFPQ, SGF29, SH3BGRL3, SHROOM1, SIGMAR1, SLC22A5, SLC25A5, SLC27A1, SLC27A2, SLC27A3, SLC27A4, SLC27A5, SLC27A6, SLC35B1, SLC38A11, SLC4A8, SLCO2A1, SLX4IP, SMU1, SNAP23, SNAP29, SNU13, SNX14, SOAT1, SOAT2, SOCS2, SOX9, SPAG7, SPART, SPAST, SPC24, SPNS1, SPP2, SPRR3, SQLE, SQSTM1, SRI, SRP72, SRSF7, SSB, STAP1, STAR, STARD10, STARD13, STARD3, STARD4, STARD5, STARD6, STARD7, STARD8, STARD9, STK38L, STX1A, SUPT20H, SVOP, SYPL1, TACC1, TADA1, TAF1, TAF2, TAGLN2, TBC1D5, TCP10L, TECR, TECRL, THOC6, TIMM23, TIMM8B, TM7SF2, TMED9, TMEM39A, TMT1A, TMT1B, TMTC2, TNXB, TOMM7, TOPBP1, TPCN1, TPCN2, TPPP3, TPT1, TPX2, TRAF3IP3, TRAPPC3, TRAPPC8, TRIM21, TRIP12, TSNARE1, TSPAN1, TTF1, TUBA1B, TUBA1C, TUBB, TUBB4B, TXN, U2AF1, UBA1, UBA52, UBE2D1, UBE2G2, UBE2J2, UBXN4, UGT1A8, UQCRQ, USP33, USP8, UTP15, UXT, VANGL2, VARS1, VAT1L, VCP, VIM, VPS11, VPS13C, VPS25, VWA2, WAPL, WASHC3, WBP11, WDR43, WDR74, WDR75, WDR82, WIPI2, XBP1, YKT6, YWHAQ, YWHAZ, ZC3HAV1L, ZFYVE1, ZMYND19, ZW10

Column: media-1.xlsx-4_Huh7_Batch_Palmitate-GeneID
Genes (1028): AAAS, AARS1, AASDHPPT, ABCA10, ABCB7, ABCD3, ABCE1, ABCF1, ABHD4, ABHD5, ACAA1, ACAA2, ACACB, ACAD10, ACAD11, ACAD8, ACAD9, ACADL, ACADM, ACADS, ACADSB, ACADVL, ACAT1, ACAT2, ACER1, ACHE, ACLY, ACOT1, ACOT11, ACOT12, ACOT13, ACOT2, ACOT4, ACOT6, ACOT7, ACOT8, ACOT9, ACOX1, ACOX2, ACOX3, ACOXL, ACP6, ACSBG1, ACSBG2, ACSF2, ACSF3, ACSL1, ACSL3, ACSL4, ACSL5, ACSL6, ACSM1, ACSM2A, ACSM2B, ACSM3, ACSM4, ACSM5, ACSS1, ACSS2, ACSS3, ACTG1, ACTR1A, ADAM30, ADIG, AGBL2, AGK, AGPAT1, AGPAT2, AGPAT3, AGPAT4, AGPAT5, AHCY, AIFM2, AKAP1, AKT3, ALB, ALDH3B2, ALDOA, ALG10, ALG11, ALOX15, ANKRD13D, ANXA1, ANXA11, ANXA2, ANXA2R, ANXA7, AP3M2, APOA1, APOA2, APOA4, APOA5, APOB, APOBR, APOC1, APOC2, APOC3, APOC4, APOE, APOF, APOH, APOL1, APOM, APOO, APOOL, AQP7, ARF1, ARF4, ARF5, ARFGAP1, ARFGEF2, ARHGAP21, ARIH2, ARL1, ARL8A, ARMC5, ARMH1, ARPC3, ASB4, ASPDH, ATG2A, ATG2B, ATL3, ATP2C1, ATP5F1B, ATP6V0A1, ATP6V0C, ATP6V1B2, ATP6V1F, AUP1, AURKB, AZGP1, BAD, BAG2, BAG3, BAG5, BAX, BCAN, BCAP31, BCAS4, BEND3, BPNT1, BRD2, BRD4, BRIX1, BSCL2, BUB1B, C11orf96, C18orf21, C18orf32, C1RL, C7, CABP2, CABP4, CACFD1, CALM1, CAPZA3, CARNS1, CASP14, CASP8, CASQ1, CAV1, CAV2, CCDC32, CCS, CCT3, CCT4, CDAN1, CDC25A, CDC42, CDC73, CDK14, CDK5RAP3, CDK7, CDS1, CEBPA, CEL, CEP97, CETP, CFL1, CHEK1, CHGA, CHKA, CHKB, CHMP4C, CHP1, CHPT1, CHST1, CIDEA, CIDEB, CIDEC, CIP2A, CKAP4, CLCC1, CLCF1, CLDN11, CLEC6A, CLPTM1L, CMTR1, CNOT4, COASY, COL3A1, COPA, COPS3, COPS5, COX5A, COX6A1, COX7C, CPSF1, CPT1A, CPT1B, CPT1C, CPTP, CRACR2A, CS, CSNK1A1, CSTB, CTDNEP1, CTDP1, CTDSPL2, CTNNBL1, CYB5R3, CYCS, CYP19A1, CYP3A5, DAD1, DAGLA, DAGLB, DAO, DBNDD2, DBT, DCAF1, DCAF12, DCLRE1B, DCTN6, DDB1, DDX39B, DDX49, DDX60L, DECR1, DECR2, DEFB123, DEFB131A, DGAT1, DGAT2, DGKA, DGKB, DGKD, DGKE, DGKG, DGKH, DGKI, DGKQ, DGKZ, DHCR7, DHDDS, DHPS, DHRS1, DHRS3, DMAC1, DNAJC22, DNAJC9, DRAM2, DRAP1, DRD4, DSP, DUSP7, DYNLT5, EBLN1, ECH1, ECHDC1, ECHDC2, ECHDC3, ECHS1, ECI1, ECI2, EDEM3, EEA1, EEF1A1, EFCAB14, EFL1, EHD1, EHHADH, EIF2B1, EIF6, EIPR1, ELMOD2, ELOB, ELOVL1, ELOVL2, ELOVL3, ELOVL4, ELOVL5, ELOVL6, ELOVL7, ELP1, ELP3, EMC1, EMC3, EMC7, ENTR1, EP300, EPHX4, EPS15, ETFA, ETFB, ETFDH, EXOC3, F2RL1, FAAH, FABP1, FABP12, FABP2, FABP3, FABP4, FABP6, FABP7, FABP9, FADS1, FADS2, FADS3, FADS6, FAF2, FAM114A1, FAM177A1, FAR1, FAR2, FARS2, FARSA, FASN, FBXL2, FBXW9, FDFT1, FDPS, FDX1, FERMT2, FFAR1, FGF21, FIG4, FITM1, FITM2, FMO4, FNTB, FOLH1, FOXO1, FOXRED2, FRRS1, FRS2, G0S2, G3BP1, GAL3ST3, GAPDH, GATD3, GCC1, GDF9, GDPD1, GGA3, GIMAP2, GIMAP7, GJB2, GK, GK2, GK5, GMEB1, GNG3, GNL3L, GNPTAB, GPAT2, GPAT3, GPAT4, GPN2, GPR152, GPR22, GPR61, GPSM2, GPX6, GREB1L, GRK2, GSPT1, GTF2F2, GTPBP6, H1-10, H2BC1, H2BC4, H4C16, HACD2, HADH, HARS2, HAUS4, HAUS8, HBG2, HDAC2, HIGD1C, HILPDA, HLCS, HMGCR, HMGCS1, HMGCS2, HP, HSD17B11, HSD17B12, HSD17B13, HSD17B4, HSD17B7, HSD3B7, HSDL1, HSP90AB1, HSPA4L, HSPA8, HTATIP2, IFTAP, IL12RB2, IL17RA, IL23R, IL26, IL32, IL37, ING2, INSIG1, INSIG2, INTS4, INTS6, INTS6L, INTS8, INTS9, IRAK1, IRF2BP2, JOSD2, JSRP1, JUP, KAT2B, KAT5, KAT8, KATNA1, KATNAL2, KCNA10, KDELR1, KDM2A, KIAA1328, KIF16B, KLB, KLHL18, KLHL2, KLHL25, KMT2D, KRT3, KRTAP13-3, LAS1L, LASP1, LCAT, LCN2, LDAF1, LDAH, LDHA, LDLR, LIG3, LIPA, LIPC, LIPE, LIPF, LIPG, LIPH, LIPI, LIPJ, LIPK, LIPM, LIPN, LMLN, LORICRIN, LPCAT1, LPCAT2, LPCAT3, LPCAT4, LPIN1, LPIN2, LPIN3, LPL, LRBA, LRFN3, LRFN4, LRRC19, LRRC28, LSM12, LSR, LSS, LYZ, LYZL4, M6PR, MAD2L1, MAGEA4, MAGEC2, MAIP1, MAK16, MANEAL, MAP1B, MAPK1IP1L, MAPKAP1, MARCHF6, MARS2, MASTL, MAT2A, MATN1, MBD3L3, MBOAT1, MBOAT2, MBOAT4, MBOAT7, MBTPS1, MBTPS2, MCAT, MECR, MED1, MED17, METTL17, METTL21A, METTL9, MFAP1, MFN1, MFN2, MGLL, MICAL2, MIEF1, MIX23, MLX, MLXIP, MLYCD, MMP14, MMUT, MOB4, MOGAT1, MOGAT2, MOGAT3, MPC1, MPC2, MRPL39, MRPL58, MRPS11, MSL1, MSL2, MT1A, MTERF1, MTNAP1, MTPAP, MTRFR, MTTP, MVD, MVK, MYH1, MYL12A, NAA40, NAGS, NANP, NAPA, NBAS, NBPF3, NCBP1, NCEH1, NCKAP1, NDE1, NDN, NDST4, NDUFAF7, NDUFB10, NDUFB6, NDUFC2, NELFCD, NFATC2IP, NFKBID, NFYB, NGB, NHP2, NLE1, NLRC5, NOP58, NPC1, NPC1L1, NPC2, NPIPA8, NPIPA9, NRAS, NSDHL, NSUN4, NUP153, NUP155, NUP88, NUS1, OARD1, OLAH, OLFML3, OPA1, OSBP2, OSBPL5, OXA1L, OXR1, OXSM, P4HTM, PA2G4, PAFAH1B1, PARD6B, PARK7, PC, PCCA, PCCB, PCDHA1, PCTP, PCYOX1, PCYT1A, PCYT1B, PCYT2, PDSS2, PECR, PEX13, PGAP3, PHF13, PIP5KL1, PITPNB, PITPNM1, PKMYT1, PLA1A, PLA2G10, PLA2G12A, PLA2G12B, PLA2G15, PLA2G1B, PLA2G2A, PLA2G2C, PLA2G2D, PLA2G2E, PLA2G2F, PLA2G3, PLA2G4A, PLA2G4B, PLA2G4C, PLA2G4D, PLA2G4E, PLA2G4F, PLA2G5, PLA2G6, PLA2G7, PLAAT3, PLB1, PLCB1, PLCB2, PLCB3, PLCB4, PLCD1, PLCD3, PLCD4, PLCE1, PLCG1, PLCG2, PLCH1, PLCH2, PLCL1, PLCL2, PLCXD1, PLCXD2, PLCXD3, PLCZ1, PLD1, PLD2, PLD3, PLD4, PLD5, PLD6, PLIN1, PLIN2, PLIN3, PLIN4, PLIN5, PLK4, PLPPR5, PLTP, PNLIPRP1, PNLIPRP3, PNO1, PNPLA1, PNPLA2, PNPLA3, PNPLA5, PNPLA7, PNPLA8, POLE2, POLG2, POLR1A, POLR1B, POLR1G, POLR2F, POLR2L, POLR3C, POP4, PPARA, PPARD, PPARG, PPID, PPIL2, PPP6C, PPWD1, PRDM10, PRDX1, PRDX2, PRKDC, PROK2, PROKR2, PRPF19, PRPS1, PRR11, PRR14, PRR16, PSMA5, PSMA7, PSMB4, PSMB5, PSMC3IP, PSMC4, PSMC6, PSMD12, PSMD4, PSMD6, PSMD9, PTGFRN, PTK6, PTPA, PTPN23, PWP2, RAB10, RAB11A, RAB11B, RAB12, RAB13, RAB14, RAB15, RAB18, RAB1A, RAB1B, RAB21, RAB27A, RAB2A, RAB2B, RAB32, RAB33B, RAB34, RAB39A, RAB3B, RAB3D, RAB3GAP1, RAB3GAP2, RAB42, RAB43, RAB5A, RAB5B, RAB5C, RAB6A, RAB7A, RAB8A, RAB8B, RABL3, RAD23B, RALA, RAP1B, RAP1GAP2, RAP2C, RASGRP3, RBBP6, RBM39, RBM45, RBP1, RCC1, RDH10, RDH11, REPIN1, RHOA, RHOD, RHOG, RHOJ, RICTOR, RIGI, RNF122, RNF123, RNF139, RNF2, RNF217, RNF222, RPA2, RPL11, RPL15, RPL17, RPL18, RPL18A, RPL23A, RPL3, RPL31, RPL35, RPL35A, RPL37, RPL6, RPL8, RPL9, RPLP0, RPLP1, RPLP2, RPS13, RPS14, RPS25, RPS9, RPTOR, RRAD, RSAD2, RSL24D1, RSRC2, RTCB, SARS1, SC5D, SCAP, SCCPDH, SCD, SCD5, SCP2, SDHB, SDR16C5, SEC13, SEC22A, SELENOK, SELENOW, SET, SETD1A, SEZ6L2, SFN, SFPQ, SGF29, SH2B2, SH3BGRL3, SHROOM1, SIGMAR1, SLC16A13, SLC22A15, SLC22A5, SLC25A46, SLC25A5, SLC25A52, SLC27A1, SLC27A2, SLC27A3, SLC27A4, SLC27A5, SLC27A6, SLC2A1, SLC30A9, SLC35B1, SLC38A11, SLC39A3, SLC4A8, SLCO2A1, SLX4IP, SMU1, SNAP23, SNAP29, SNU13, SNX14, SOAT1, SOAT2, SOBP, SOCS2, SOD3, SOX9, SP110, SPAG7, SPART, SPAST, SPC24, SPNS1, SPOP, SPOUT1, SPP2, SPRR3, SPTBN2, SPTLC2, SQLE, SQSTM1, SREBF1, SREBF2, SRI, SRP14, SRP72, SRSF7, SSB, SSR3, SSR4, SSTR4, STAP1, STAR, STARD10, STARD13, STARD3, STARD4, STARD5, STARD6, STARD7, STARD8, STARD9, STK38L, STX1A, SUPT20H, SVOP, SYPL1, SYT12, TACC1, TADA1, TAF1, TAF2, TAGLN2, TAS2R4, TBC1D25, TBC1D5, TBX10, TCP10L, TECR, TECRL, THOC6, THSD7A, TIFA, TIMM8B, TLCD4, TM7SF2, TMED9, TMEM114, TMEM132A, TMEM139, TMEM164, TMEM259, TMEM263, TMEM39A, TMPRSS11A, TMSB15B, TMT1A, TMT1B, TMTC2, TNXB, TOMM7, TOP6BL, TOPBP1, TPCN1, TPCN2, TPPP3, TPT1, TPX2, TRAF3IP3, TRAM1L1, TRAPPC3, TRAPPC8, TRIM17, TRIM21, TRIM73, TRIP12, TSNARE1, TSPAN1, TTF1, TTPAL, TUBA1B, TUBA1C, TUBB, TUBB4B, TXN, TXNDC16, TXNRD3, U2AF1, UBA1, UBA52, UBA6, UBAC2, UBALD2, UBE2D1, UBE2E1, UBE2G2, UBE2J2, UBE2L6, UBE3C, UBR2, UBR3, UBXN2B, UBXN4, UGT1A1, UGT3A1, UQCC3, UQCRQ, USH1G, USP13, USP17L19, USP22, USP31, USP33, USP8, UTP15, UXT, VANGL2, VARS1, VAT1, VAT1L, VCP, VIM, VPS11, VPS13C, VPS25, VWA2, WAPL, WASHC3, WBP11, WDR43, WDR74, WDR75, WDR82, WIPI2, WWOX, XBP1, XDH, XPNPEP3, YAP1, YKT6, YWHAQ, YWHAZ, ZC3HAV1, ZC3HAV1L, ZC3HC1, ZDHHC13, ZFYVE1, ZMYND19, ZNG1C, ZW10

Column: media-1.xlsx-4_Huh7_Batch_Palmitate-Symbol
Genes (1020): AAAS, AARS1, AASDHPPT, ABCA10, ABCB7, ABCD3, ABCE1, ABCF1, ABHD4, ABHD5, ACAA1, ACAA2, ACACA, ACACB, ACAD10, ACAD11, ACAD8, ACAD9, ACADL, ACADM, ACADS, ACADSB, ACADVL, ACAT1, ACAT2, ACER1, ACHE, ACLY, ACOT1, ACOT11, ACOT12, ACOT13, ACOT2, ACOT4, ACOT6, ACOT7, ACOT8, ACOT9, ACOX1, ACOX2, ACOX3, ACOXL, ACP6, ACSBG1, ACSBG2, ACSF2, ACSF3, ACSL1, ACSL3, ACSL4, ACSL5, ACSL6, ACSM1, ACSM2A, ACSM2B, ACSM3, ACSM4, ACSM5, ACSS1, ACSS2, ACSS3, ACTG1, ACTR1A, ADAM30, ADIG, AGBL2, AGK, AGPAT1, AGPAT2, AGPAT3, AGPAT4, AGPAT5, AHCY, AIFM2, AKAP1, AKT3, ALB, ALDH3B2, ALDOA, ALG10, ALG11, ALG9, ALOX15, ANKRD13D, ANXA1, ANXA11, ANXA2, ANXA2R, ANXA7, AP3M2, APOA1, APOA2, APOA4, APOA5, APOB, APOBR, APOC1, APOC2, APOC3, APOC4, APOE, APOF, APOH, APOL1, APOM, APOO, APOOL, AQP7, ARF1, ARF4, ARF5, ARFGAP1, ARFGEF2, ARHGAP21, ARIH2, ARL1, ARL8A, ARMC5, ARPC3, ASB4, ASPDH, ATG2A, ATG2B, ATL3, ATP2C1, ATP5F1B, ATP6V0A1, ATP6V0C, ATP6V1B2, ATP6V1F, AUP1, AURKB, AZGP1, BAD, BAG2, BAG3, BAG5, BAX, BCAN, BCAP31, BCAS4, BEND3, BPNT1, BRD2, BRD4, BRIX1, BSCL2, BUB1B, C1RL, C7, CABP2, CABP4, CACFD1, CALM1, CAPZA3, CARNS1, CASP14, CASP8, CASQ1, CAV1, CAV2, CCNQ, CCS, CCT3, CCT4, CDAN1, CDC25A, CDC42, CDC73, CDK14, CDK5RAP3, CDK7, CDS1, CEBPA, CEL, CEP97, CETP, CFL1, CHEK1, CHGA, CHKA, CHKB, CHMP4C, CHP1, CHPT1, CHST1, CIDEA, CIDEB, CIDEC, CIP2A, CKAP4, CLCC1, CLCF1, CLDN11, CLEC6A, CLPTM1L, CMTR1, CNOT4, COASY, COL3A1, COPA, COPS3, COPS5, COX5A, COX6A1, COX7C, CPSF1, CPT1A, CPT1B, CPT1C, CPTP, CRACR2A, CS, CSNK1A1, CSTB, CTDNEP1, CTDP1, CTDSPL2, CTNNBL1, CYB5R3, CYCS, CYP19A1, CYP3A5, DAD1, DAGLA, DAGLB, DAO, DBNDD2, DBT, DCAF1, DCAF12, DCLRE1B, DCTN6, DDB1, DDX39B, DDX49, DDX60L, DECR1, DECR2, DEFB123, DEFB131A, DGAT1, DGAT2, DGKA, DGKB, DGKD, DGKE, DGKG, DGKH, DGKI, DGKQ, DGKZ, DHCR7, DHDDS, DHPS, DHRS1, DHRS3, DMAC1, DNAJC22, DNAJC9, DRAM2, DRAP1, DRD4, DSP, DUSP7, DYNLT5, EBLN1, ECH1, ECHDC1, ECHDC2, ECHDC3, ECHS1, ECI1, ECI2, EDEM3, EEA1, EEF1A1, EFCAB14, EHD1, EHHADH, EIF2B1, EIF6, EIPR1, ELMOD2, ELOB, ELOVL1, ELOVL2, ELOVL3, ELOVL4, ELOVL5, ELOVL6, ELOVL7, ELP1, ELP3, EMC1, EMC3, EMC7, ENTR1, EP300, EPHX4, EPS15, ETFA, ETFB, ETFDH, EXOC3, F2RL1, FAAH, FABP1, FABP12, FABP2, FABP3, FABP4, FABP6, FABP7, FABP9, FADS1, FADS2, FADS3, FADS6, FAF2, FAM114A1, FAM177A1, FAR1, FAR2, FARS2, FARSA, FASN, FBXL2, FBXW9, FDFT1, FDPS, FDX1, FERMT2, FFAR1, FGF21, FIG4, FITM1, FITM2, FMO4, FNTB, FOLH1, FOXO1, FOXRED2, FRRS1, FRS2, G0S2, G3BP1, GAL3ST3, GAPDH, GCC1, GDF9, GDPD1, GGA3, GIMAP2, GIMAP7, GJB2, GK, GK2, GK5, GMEB1, GNG3, GNL3L, GNPTAB, GPAT2, GPAT4, GPIHBP1, GPN2, GPR152, GPR22, GPR61, GPSM2, GPX6, GREB1L, GRK2, GSPT1, GTF2F2, GTPBP6, H1-10, H2AC14, H2BC1, H4C16, HACD2, HADH, HARS2, HAUS4, HAUS8, HBG2, HDAC2, HIGD1C, HILPDA, HLCS, HMGCR, HMGCS1, HMGCS2, HP, HSD17B11, HSD17B12, HSD17B13, HSD17B4, HSD17B7, HSD3B7, HSDL1, HSP90AB1, HSPA4L, HSPA8, HTATIP2, IL12RB2, IL17RA, IL23R, IL26, IL32, IL37, ING2, INSIG1, INSIG2, INTS4, INTS6, INTS6L, INTS8, INTS9, IRAK1, IRF2BP2, JOSD2, JSRP1, JUP, KAT2B, KAT5, KAT8, KATNA1, KATNAL2, KBTBD4, KCNA10, KDELR1, KDM2A, KIAA1328, KIF16B, KLB, KLHL18, KLHL2, KLHL25, KMT2D, KRT3, KRTAP13-3, LAS1L, LASP1, LCAT, LCN2, LDAF1, LDHA, LDLR, LIG3, LIPA, LIPC, LIPE, LIPF, LIPG, LIPH, LIPI, LIPJ, LIPK, LIPM, LIPN, LMLN, LPCAT1, LPCAT2, LPCAT3, LPCAT4, LPIN1, LPIN2, LPIN3, LPL, LRBA, LRFN3, LRFN4, LRRC19, LRRC28, LSM12, LSR, LSS, LYZ, LYZL4, M6PR, MAD2L1, MAGEA4, MAGEC2, MAK16, MANEAL, MAP1B, MAPK1IP1L, MAPKAP1, MARS2, MASTL, MAT2A, MATN1, MBD3L3, MBOAT1, MBOAT2, MBOAT4, MBOAT7, MBTPS1, MBTPS2, MCAT, MECR, MED1, MED17, METTL17, METTL21A, METTL9, MFAP1, MFN1, MFN2, MGLL, MICAL2, MIEF1, MIX23, MLX, MLXIP, MLYCD, MMP14, MMUT, MOB4, MOGAT1, MOGAT2, MOGAT3, MPC1, MPC2, MRPL39, MRPL58, MRPS11, MSL1, MSL2, MT1A, MTERF1, MTPAP, MTTP, MVD, MVK, MYH1, MYL12A, NAA40, NAGS, NANP, NAPA, NBAS, NBPF3, NCBP1, NCEH1, NCKAP1, NDE1, NDN, NDST4, NDUFAF7, NDUFB10, NDUFB6, NDUFC2, NELFCD, NFATC2IP, NFKBID, NFYB, NGB, NHP2, NLE1, NLRC5, NOP58, NPC1, NPC1L1, NPC2, NPIPA7, NPIPA8, NPIPB3, NRAS, NSDHL, NSUN4, NUP153, NUP155, NUP88, NUS1, OARD1, OLAH, OLFML3, OPA1, OR13C2, OR51F1, OSBP2, OSBPL5, OXA1L, OXR1, OXSM, P4HTM, PA2G4, PAFAH1B1, PARD6B, PARK7, PC, PCCA, PCCB, PCDHA1, PCTP, PCYOX1, PCYT1A, PCYT1B, PCYT2, PDSS2, PECR, PEX13, PGAP3, PHF13, PIP5KL1, PITPNB, PITPNM1, PKMYT1, PLA1A, PLA2G10, PLA2G12A, PLA2G12B, PLA2G15, PLA2G1B, PLA2G2A, PLA2G2C, PLA2G2D, PLA2G2E, PLA2G2F, PLA2G3, PLA2G4A, PLA2G4B, PLA2G4C, PLA2G4D, PLA2G4E, PLA2G4F, PLA2G5, PLA2G6, PLA2G7, PLAAT3, PLB1, PLCB1, PLCB2, PLCB3, PLCB4, PLCD1, PLCD3, PLCD4, PLCE1, PLCG1, PLCG2, PLCH1, PLCH2, PLCL1, PLCL2, PLCXD1, PLCXD2, PLCXD3, PLCZ1, PLD1, PLD2, PLD3, PLD4, PLD5, PLD6, PLIN1, PLIN2, PLIN3, PLIN4, PLIN5, PLK4, PLPPR5, PLTP, PNLIPRP1, PNLIPRP2, PNLIPRP3, PNO1, PNPLA1, PNPLA2, PNPLA3, PNPLA5, PNPLA7, PNPLA8, POLE2, POLG2, POLR1A, POLR1B, POLR1G, POLR2F, POLR2L, POLR3C, POP4, PPARA, PPARD, PPARG, PPID, PPIL2, PPP6C, PPWD1, PRDM10, PRDX1, PRDX2, PRKDC, PROK2, PROKR2, PRPF19, PRPS1, PRR11, PRR14, PRR16, PSMA1, PSMA5, PSMA7, PSMB3, PSMB4, PSMB5, PSMC3IP, PSMC4, PSMC6, PSMD12, PSMD4, PSMD6, PSMD9, PTGFRN, PTK6, PTPA, PTPN23, PWP2, RAB10, RAB11A, RAB11B, RAB12, RAB13, RAB14, RAB15, RAB18, RAB1A, RAB1B, RAB21, RAB27A, RAB2A, RAB2B, RAB32, RAB33B, RAB34, RAB39A, RAB3B, RAB3D, RAB3GAP1, RAB3GAP2, RAB42, RAB43, RAB5A, RAB5B, RAB5C, RAB6A, RAB7A, RAB8A, RAB8B, RABL3, RAD23B, RALA, RAP1B, RAP1GAP2, RAP2C, RASGRP3, RBBP6, RBM39, RBM45, RBP1, RCC1, RDH10, RDH11, REPIN1, RHOA, RHOD, RHOG, RHOJ, RICTOR, RIGI, RNF122, RNF123, RNF139, RNF2, RNF217, RNF222, RPA2, RPL11, RPL15, RPL17, RPL18, RPL18A, RPL23A, RPL3, RPL31, RPL35, RPL35A, RPL37, RPL6, RPL8, RPL9, RPLP0, RPLP1, RPLP2, RPS13, RPS14, RPS25, RPS9, RPTOR, RRAD, RSAD2, RSL24D1, RSRC2, RTCB, SC5D, SCAP, SCCPDH, SCD, SCD5, SCP2, SDHB, SDR16C5, SEC13, SEC22A, SELENOK, SELENOW, SET, SETD1A, SEZ6L2, SFN, SFPQ, SGF29, SH2B2, SH3BGRL3, SHROOM1, SIGMAR1, SLC16A13, SLC22A15, SLC22A5, SLC25A46, SLC25A5, SLC25A52, SLC27A1, SLC27A2, SLC27A3, SLC27A4, SLC27A5, SLC27A6, SLC2A1, SLC30A9, SLC35B1, SLC38A11, SLC39A3, SLC4A8, SLCO2A1, SLX4IP, SMU1, SNAP23, SNAP29, SNU13, SNX14, SOAT1, SOAT2, SOBP, SOCS2, SOD3, SOX9, SP110, SPAG7, SPART, SPAST, SPC24, SPNS1, SPOP, SPP2, SPRR3, SPTBN2, SPTLC2, SQLE, SQSTM1, SREBF1, SREBF2, SRGAP2, SRI, SRP14, SRP72, SRSF7, SSB, SSR3, SSR4, SSTR4, STAP1, STAR, STARD10, STARD13, STARD3, STARD4, STARD5, STARD6, STARD7, STARD8, STARD9, STK38L, STX1A, SUPT20H, SVOP, SYPL1, SYT12, TACC1, TADA1, TAF1, TAF2, TAGLN2, TAS2R4, TBC1D25, TBC1D5, TBX10, TCP10L, TECR, TECRL, THOC6, THSD7A, TIFA, TIMM23, TIMM8B, TLCD4, TM7SF2, TMED9, TMEM114, TMEM132A, TMEM139, TMEM164, TMEM259, TMEM39A, TMPRSS11A, TMSB15B, TMT1A, TMT1B, TMTC2, TNXB, TOMM7, TOPBP1, TPCN1, TPCN2, TPPP3, TPT1, TPX2, TRAF3IP3, TRAM1L1, TRAPPC3, TRAPPC8, TRIM17, TRIM21, TRIM73, TRIP12, TSNARE1, TSPAN1, TTF1, TTPAL, TUBA1B, TUBA1C, TUBB, TUBB4B, TXN, TXNDC16, TXNRD3, U2AF1, UBA1, UBA52, UBA6, UBAC2, UBALD2, UBE2D1, UBE2E1, UBE2G2, UBE2J2, UBE2L6, UBE3C, UBR2, UBR3, UBXN2B, UBXN4, UGT1A8, UGT3A1, UQCRQ, USH1G, USP13, USP17L19, USP22, USP31, USP33, USP8, UTP15, UXT, VANGL2, VARS1, VAT1, VAT1L, VCP, VIM, VPS11, VPS13C, VPS25, VWA2, WAPL, WASHC3, WBP11, WDR43, WDR74, WDR75, WDR82, WIPI2, WWOX, XBP1, XDH, XPNPEP3, YAP1, YKT6, YWHAQ, YWHAZ, ZC3HAV1, ZC3HAV1L, ZC3HC1, ZDHHC13, ZFYVE1, ZMYND19, ZW10
